Gene lists read by software from the paper's tables and supplementary files (Rummagene). Names were converted to human gene symbols, whatever the organism studied; row order is not kept.

Genes (61): CARD11 POLE PIK3CA EGFR KANSL1 MSH2 APC CHD4 KMT2D TGFBR2 ERBB2 IL7R KMT2B FAT1 CREBBP POLQ KMT2C FBXW7 RAF1 ARID2 HGF CASP8 CDK12 NSD1 PMS1 PPP2R1A ALB SPTAN1 CUL3 BRCA1 SETD2 SMARCA4 CHD8 CTNNB1 SOS1 ZFHX3 ZMYM2 MUC6 SETBP1 TLR4 ARID1A ASXL2 PTPRD TBX3 TP53 MACF1 TET2 KMT2A ALK BRCA2 MECOM MGA RASA1 JAK3 SPTA1 NSD2 MYH9 NCOR1 DICER1 PBRM1 ATM
Column: EMS118039-supplement-Supplementary_Tables_1_10.xlsx-supplementaryTable1-Unnamed_6
Caption: (of 61 testable genes with ≥3 TCW>K coding mutations in our data; Fig. 5b; **Supplementary Table 1**)

Paper: PMC7610516
